Source: Rummagene, which extracts columns of genes from supplementary tables. Genes are given as human symbols even where the study used another organism, and not in the table's order.

Genes (13): CTSC, CD36, ALOX15, HS3ST4, NTRK2, CCL26, EMC3, CPA3, TPSB2, ELOVL5, HDC, LONRF2, CDH26
Column: 41467_2022_35088_MOESM1_ESM.pdf-0-Unnamed_0
Caption: In 348 children aged **1**  Supplementary Information

Genes (112): MYO7A, SEPTIN1, DPYSL2, LILRB4, RASAL3, SLCO2B1, MAFF, ARMCX4, CPA3, LCK, CD2, FGF13, EMC3, HS3ST4, TMC8, TGFBI, CD200R1, GATA2, FCRL6, SIGLEC1, CDH5, CD72, ANO1, STN1, ATP1A1, CXCL13, CSF1, CXCR3, HLA-DOA, KYAT1, NKG7, ZAP70, FPR3, CFTR, CXCL12, A2M, CD5, TCF7, C1QB, BARX2, FAM20A, DNAJB5, TREML1, ABI3, GCNT2, CXCL5, LZTS1, CCL26, COL5A1, SIGLEC7, HPGDS, ELOVL5, PDCD1, GIMAP5, SCUBE2, ELAPOR1, DUSP6, SLC16A14, LONRF2, CST1, TMEM176B, FMNL3, ENTREP1, SDC3, TRPM2, CTSC, CEP72, ERMN, HLA-DPA1, CD3E, MSC, POSTN, CDH26, SPOCK2, SLC26A2, CXCL3, CD3D, CYP26B1, EPB41L3, GPR68, FGD2, ITGAE, TRAK1, CD36, ATP13A5, CIITA, SIT1, CD8A, PML, ALOX15, S100A12, ENG, TPSAB1, ACOX2, FCGR2B, GZMM, HDC, CSF1R, NTRK2, ACY3, TMEM71, FAM78A, RAP1GAP, C1QC, ASB2, PRF1, NMUR1, CCK, TPSB2, S100A9, IL2RB, CD6
Column: 41467_2022_35088_MOESM4_ESM.xlsx-Supplementary_Data_1-Unnamed_1
Caption: PIAMA cohort (n = 244 with both types of data available). Expression levels of **1**  supplementary data 1

Genes (117): IL2RB, LCK, TPSAB1, NCOR2, SIT1, LILRB4, CIITA, CCK, SDC3, S100A9, ENG, SLCO2B1, SLC26A2, CFTR, BARX2, STN1, ATP13A5, MT-ND4, NMUR1, CD6, SLC16A14, CSF1R, SIGLEC7, FGD2, SCUBE2, ELOVL5, CXCL3, DUSP6, NKG7, A2M, RAP1GAP, CPA3, LONRF2, HLA-DPA1, CDH26, CST1, ACY3, CD8A, ABI3, TRPM2, CD3E, PML, SEPTIN1, GZMM, TMEM176B, CD72, GIMAP5, PRF1, ERMN, ARMCX4, POSTN, ZAP70, CTSC, CD2, CD3D, EPB41L3, MT-CO3, ATP1A1, ACOX2, ELAPOR1, FAM78A, MSC, HS3ST4, CCL5, ASB2, FCGR2B, ITGAE, TMC8, TMEM71, GPR68, DNAJB5, NTRK2, PDCD1, TGFBI, CD200R1, EMC3, MT-CO2, CXCL13, CXCL5, SPOCK2, CD5, CCL26, FCRL6, CD36, C1QC, SIGLEC1, HLA-DOA, RASAL3, FGF13, HDC, FAM20A, CXCL12, ENTREP1, ALOX15, TREML1, CYP26B1, GATA2, LZTS1, MYO7A, TPSB2, KYAT1, CXCR3, COL5A1, S100A12, MAFF, HPGDS, CDH5, TCF7, FPR3, ANO1, GCNT2, FMNL3, CSF1, DPYSL2, CEP72, TRAK1, C1QB
Column: 41467_2022_35088_MOESM4_ESM.xlsx-Supplementary_Data_1-Unnamed_2
Caption: PIAMA cohort (n = 244 with both types of data available). Expression levels of **1**  supplementary data 1

Paper: PMC9715628
